Gene lists read by software from the paper's tables and supplementary files (Rummagene). Names were converted to human gene symbols, whatever the organism studied; row order is not kept.

Genes (19): SLC7A11, GPX4, FECH, NQO1, GSR, SLC40A1, MGST1, PIR, ALDH1A1, ABCB6, AIFM2, HMOX1, GSS, FTH1, G6PD, HERC2, FTL, ALDH3A1, MT1G
Column: cdr-7-41.nxml-Table_1-Name

Paper: PMC11555182
